Paper: PMC11012337
Source: Rummagene, which extracts columns of genes from supplementary tables. Genes are given as human symbols even where the study used another organism, and not in the table's order.

Column: jcm-13-01835.nxml-Table_3-Genotype
Genes (5): DES, RBM20, TMEM43, DSP, LMNA
